Paper: PMC12776219
Gene lists read by software from the paper's tables and supplementary files (Rummagene). Names were converted to human gene symbols, whatever the organism studied; row order is not kept.

Column: tcr-14-12-8792-supplementary.pdf-0-KTI12
Genes (11): INO80, HDAC2, SMARCA5, ERCC6, ACTR8, NCOA1, CBX5, SMARCA2, ATRX, H3-3A, BAZ2B

Column: tcr-14-12-8792-supplementary.pdf-0-SPTY2D1
Genes (11): TNFRSF11A, RBBP7, CBX3, EP300, ACTB, MBD3, H3C1, ARID1A, H4C1, BRD7, POLE3

Column: tcr-14-12-8792-supplementary.pdf-0-SPINDOC
Genes (11): SUZ12, RSF1, CHD9, CTCF, MBD2, TP53, SMARCD1, CHD4, SMARCE1, GATAD2B, COL1A1

Column: tcr-14-12-8792-supplementary.pdf-0-CRAMP1
Genes (11): SS18L1, SMARCA1, PBRM1, CHTOP, BAZ1B, SMARCC1, MMP9, TNFRSF11B, RBBP4, SIRT1, SSRP1

Column: tcr-14-12-8792-supplementary.pdf-0-BICRA
Genes (11): RUVBL1, CTNNB1, SMARCD3, SMARCD2, H4C16, BPTF, SMARCC2, LBR, SUPT16H, TRIM28, KAT2A

Column: tcr-14-12-8792-supplementary.pdf-0-H3C14
Genes (10): HELLS, CHD3, BCL7B, TNFSF11, BAZ1A, SMARCAD1, BRD4, EZH2, ACTL6B, SS18

Column: tcr-14-12-8792-supplementary.pdf-0-BCL7C
Genes (10): ACIN1, CHRAC1, ARID1B, CDT1, KAT2B, HDAC1, CREBBP, ACTL6A, MTA1, CHAF1B

Column: tcr-14-12-8792-supplementary.pdf-0-BCL7A
Genes (10): FLII, RUVBL2, HMGB1, ESR1, PARP1, CECR2, CHD1, ARID2, BAZ2A, MTA2
